Paper: PMC3875415
Gene lists read by software from the paper's tables and supplementary files (Rummagene). Names were converted to human gene symbols, whatever the organism studied; row order is not kept.

Column: pone.0082420.s002.doc-0-Gene
Caption: 37 loci, 31 loci were also studied in a Japanese population. As shown in **Table S2**  Comparison of the results of the present study for lipid levels with previous studies in European and Japanese populations. (DOC)  Click here for additional data file
Genes (24): HNF4A, LDLR, MACO1, TRIB1, LCAT, ANGPTL4, PLTP, CETP, ABCG5, LIPG, GCKR, TTC39B, DNAH11, ABCG8, PCSK9, DOCK7, LPL, GALNT2, HMGCR, LIPC, APOB, HNF1A, ABCA1, MAFB

Column: pone.0082420.s001.doc-0-Gene
Caption: from the 52 loci for follow up in 8,830 independent subjects (Table 2 and **Table S1**)  Association of SNPs with lipid levels in GWAS and replication studies in a Chinese population. The P values of SNPs were lower than 10-5 in discovery stage and higher than 1.0×10-3 after Bonferroni correction for 63 SNPs in validation stage.(DOC)  Click here for additional data file
Genes (35): MCTP2, DOCK1, SNCA, B3GAT2, LPP, VWA5A, RNF175, RYR2, LIPG, SPC24, TRIB1, EYA2, USP1, CEP164, LRIG1, CDH12, TNRC6C, MBP, LIPC, DOCK7, TSBP1, CHAMP1, ADAM23, STIM2, ASB8, UGGT1, PTPN14, LPL, BRAP, SLC6A15, GRB10, SLC22A11, ACSL1, ALDH2, RBM19
